Paper: PMC5865838
Gene lists read by software from the paper's tables and supplementary files (Rummagene). Names were converted to human gene symbols, whatever the organism studied; row order is not kept.

Column: mmr-16-05-6803.nxml--A_Upregulated
Caption: 201 upregulated DEGs, respectively accounting for 44.48 and 55.52% of all DEGs (Fig. 1; **Table I**)  Top 10 upregulated and downregulated genesGene symbolF3HAGLROSGIMAP7CELGPAT3FAM3DPDGFRLRGS2UPK3ASIB, DownregulatedMYBPC1LAMA1S100PLEFTY1DEFB1LOXDHRS2CCKKRT19ANGPYL4
Genes (18): FAM3D PDGFRL GIMAP7 GPAT3 UPK3A DEFB1 LEFTY1 CCK LOX DHRS2 S100P SI MYBPC1 F3 CEL KRT19 RGS2 LAMA1
